Source: Rummagene, which extracts columns of genes from supplementary tables. Genes are given as human symbols even where the study used another organism, and not in the table's order.

Genes (6): BGLAP ABCA5 ABCA1 IL6 ABCG1 RUNX2
Column: mmc1.docx-0-Gene

Paper: PMC13524491
